Gene lists read by software from the paper's tables and supplementary files (Rummagene). Names were converted to human gene symbols, whatever the organism studied; row order is not kept.

Genes (730): A1BG A2M ABI3BP ABRACL ACAN ACAP1 ACE ACTB ACTG1 ACTN1 ACTN3 ACTR3 ADA2 ADAMDEC1 ADAMTS13 ADAMTSL2 ADAMTSL4 ADGRF5 ADGRG4 ADGRG6 ADGRL4 ADIPOQ AFM AGA AGT AHSG AK1 AKAP9 ALAD ALB ALCAM ALDH1A1 ALDOA ALDOB ALDOC AMBP AMY2A ANG ANGPTL3 ANK1 ANPEP ANTXR1 ANTXR2 AOC3 APCS APMAP APOA1 APOA2 APOA4 APOB APOC1 APOC2 APOC3 APOC4 APOD APOE APOF APOH APOL1 APOM APP ARG1 ARHGDIA ARHGDIB ARHGEF16 ART3 ASGR2 ATIC ATRN AXL AZGP1 B2M B3GNT2 B3GNT8 B4GALT1 BAMBI BASP1 BCHE BIN2 BLVRA BLVRB BPGM BST1 BTD BTK C16orf86 C1QA C1QB C1QC C1QTNF3 C1R C1RL C1S C1orf56 C2 C3 C4A C4B C4BPA C4BPB C5 C6 C7 C8A C8B C8G C9 CA1 CA2 CA3 CACNA2D1 CADM1 CALML5 CALR CAMP CAP1 CAPN1 CAPZA1 CARHSP1 CASP14 CAST CAT CAVIN2 CCDC126 CCL14 CCL16 CCL18 CCN2 CD109 CD14 CD163 CD248 CD300LG CD44 CD59 CD5L CD9 CD93 CDH1 CDH13 CDH2 CDH5 CDH6 CDHR2 CDHR5 CES1 CETP CFB CFD CFH CFHR1 CFHR2 CFHR3 CFHR4 CFHR5 CFI CFL1 CFP CHGA CHI3L1 CHL1 CKM CLASRP CLEC3B CLIC1 CLSTN1 CLU CNDP1 CNN2 CNTN1 CNTN3 CNTN4 COL18A1 COL1A1 COL1A2 COL6A1 COL6A3 COLEC10 COLEC11 COMP CORO1A COTL1 CP CPB2 CPN1 CPN2 CPQ CR2 CRISP3 CRP CRTAC1 CSF1 CSF1R CST3 CST6 CSTA CTBS CTLA4 CTSC CTSD CTSF CTSG CTSS CTSZ CUTA CYTH3 DAG1 DBH DCD DCST1 DDT DEFB1 DKK3 DLD DLL1 DMKN DPEP2 DPP4 DSC1 DSC2 DSC3 DSG1 DSG2 DSP ECM1 EFEMP1 EGFR EIF4G1 EIF5A ENG ENO1 ENPEP ENPP2 EPB41 EPHA1 EPHA4 ERAP1 EXT1 EXTL2 F10 F11 F12 F13A1 F13B F2 F5 F7 F9 FABP5 FAH FAHD2A FAM20C FAM3C FAP FAT2 FBLN1 FBLN5 FBN1 FBP1 FCGBP FCGR3A FCGR3B FCMR FCN2 FCN3 FERMT3 FETUB FGA FGB FGFBP2 FGFR1 FGG FGL2 FKBP1A FLG2 FLNA FLT4 FN1 FSTL1 FUCA1 FUCA2 GALNT10 GALNT2 GANAB GAPDH GC GDI1 GDI2 GGCT GGH GHR GKN1 GLIPR2 GLRX GNPTG GOLM1 GOT1 GP1BA GP1BB GP5 GP6 GPC6 GPI GPLD1 GPNMB GPR137 GPX3 GRN GSN GSR GSS GSTO1 GSTP1 GTF2E1 H1-5 H4C1 H6PD HABP2 HAGH HAVCR2 HBA1 HBB HBD HBG2 HCN3 HEBP1 HEG1 HEXB HFE HGFAC HINT1 HLA-A HLA-C HP HPR HPSE HPX HRG HRNR HSP90B1 HSPA5 HSPA8 HSPB1 HSPG2 HYAL1 HYOU1 ICAM1 ICAM2 ICAM3 ICOSLG IDH1 IGF1 IGF2 IGF2R IGFALS IGFBP1 IGFBP2 IGFBP3 IGFBP4 IGFBP5 IGFBP6 IGFBP7 IGLL1 IL1RAP IL6R IL6ST ILK INHBC INHBE ISLR ITGA2B ITGB1 ITGB3 ITIH1 ITIH2 ITIH3 ITIH4 ITM2B JCHAIN JUP KIT KLKB1 KNG1 KPLCE KPRP KRT1 KRT10 KRT14 KRT16 KRT17 KRT2 KRT20 KRT5 KRT6A KRT6B KRT73 KRT78 KRT80 KRT9 KRTDAP L1CAM LAMB1 LAMP1 LAMP2 LASP1 LBP LCAT LCN2 LCP1 LDHA LDHB LDLR LECT2 LEP LGALS1 LGALS3BP LGALSL LILRA3 LILRB5 LIMS1 LMAN2 LPA LRG1 LRP1 LTA4H LTBP1 LTF LUM LYVE1 LYZ MAN1A1 MAN1C1 MAN2A1 MARCHF1 MARCO MASP1 MASP2 MB MBL2 MCAM MDH1 MEGF10 MEGF8 MFAP4 MFAP5 MGAM MGP MIF MINPP1 MMP2 MMP8 MMP9 MMRN1 MMRN2 MPO MPST MRC1 MRC2 MSLN MSN MST1 MTPN MYH9 MYL6 MYO7A NAGLU NCAM1 NECTIN1 NEDD8 NEGR1 NEO1 NHERF1 NID1 NIF3L1 NKIRAS2 NME1 NOTCH1 NOTCH2 NOTCH3 NPC2 NRCAM NRP1 NSUN6 NUTF2 OAF OGN OIT3 OLFM1 OLFM2 OMD ORM1 ORM2 OSCAR OSMR OXSR1 P4HB PALLD PANX2 PARK7 PARVB PCDH12 PCOLCE PCSK9 PCYOX1 PDGFRB PDIA3 PDLIM1 PDLIM7 PEAR1 PEBP1 PEBP4 PEPD PF4 PF4V1 PFN1 PGAM1 PGD PGK1 PGLS PGLYRP1 PGLYRP2 PI16 PIGR PIK3IP1 PIP PKM PLA2G7 PLD4 PLEK PLG PLTP PLXDC2 PLXNB1 PLXND1 PM20D1 PMEL PNP PON1 PON3 POSTN PPBP PPIA PPIB PRAP1 PRCP PRDX1 PRDX2 PRDX6 PRELP PRG2 PRG4 PRKCSH PRNP PROC PROCR PROS1 PROZ PRSS1 PRSS12 PSAP PSMA1 PSMB1 PSMB2 PSMB3 PTGDS PTMA PTPRF PTPRG PTPRJ PTPRM PTPRS PUS7 PVR PZP QSOX1 RAB10 RAN RAP1B RAPGEF2 RARRES2 RBM27 RBP4 RCHY1 RECK RELN RHOA RNASE1 RNASE4 RNF216 RNH1 ROBO4 RSU1 S100A11 S100A12 S100A4 S100A6 S100A8 S100A9 S100P SAA1 SAA2 SAA4 SBSN SCGB1A1 SCGB3A1 SCN3A SCNM1 SEC24A SECTM1 SELENBP1 SELENOP SELL SELP SENP6 SERPINA1 SERPINA10 SERPINA11 SERPINA3 SERPINA4 SERPINA5 SERPINA6 SERPINA7 SERPINB1 SERPINB12 SERPINC1 SERPIND1 SERPINE1 SERPINF1 SERPINF2 SERPING1 SFTPB SFTPD SH3BGRL SH3BGRL3 SHBG SIGLEC14 SLC22A13 SLC2A1 SLC38A10 SLC3A2 SLC4A1 SLITRK4 SLPI SLURP1 SLURP2 SMPDL3A SNCA SNED1 SOD1 SOD3 SPARC SPARCL1 SPATA7 SPINK5 SPON1 SPON2 SPP1 SPP2 SPTB SRGN SSC5D ST3GAL6 STAB1 STIP1 STOM SVEP1 TAB3 TAGLN2 TALDO1 TBC1D5 TCN1 TF TFPI TFRC TGFB1 TGFBI TGFBR3 TGOLN2 THBS1 THBS4 TIE1 TIMP1 TIMP2 TK2 TKT TLN1 TLN2 TMSB4X TNC TNFRSF1B TNXB TP53BP1 TPI1 TPM3 TPM4 TREML1 TRHDE TSKU TTLL8 TTR TUBA1B TUBA4A TUBB TUBB1 TUBB4B TXN UBE2N UMOD VASN VASP VAV3 VCAM1 VCL VCP VNN1 VSIG4 VTN VWF WARS1 WDR1 WFDC2 YKT6 YWHAB YWHAE YWHAG YWHAZ ZNF609 ZNF695 ZXDC ZYX
Column: rmdopen-12-3-s003.xlsx-Quant_Control-Unnamed_2

Genes (704): A1BG A2M ABCB4 ABI3BP ABRACL ACAN ACAP1 ACE ACTB ACTG1 ACTN1 ACTN3 ACTR3 ADA2 ADAMDEC1 ADAMTS13 ADAMTSL2 ADAMTSL4 ADGRF5 ADGRG6 ADGRL4 ADIPOQ AFM AGA AGT AGTPBP1 AHSG AK1 AKAP9 ALAD ALB ALCAM ALDOA ALDOB ALDOC AMBP AMY2A ANG ANGPTL3 ANK1 ANPEP ANTXR2 AOC3 APCS APMAP APOA1 APOA2 APOA4 APOB APOC1 APOC2 APOC3 APOC4 APOD APOE APOF APOH APOL1 APOM APP ARHGDIA ARHGDIB ART3 ASGR2 ATRN AXL AZGP1 B2M B3GNT2 B3GNT8 B4GALT1 BASP1 BCHE BIN2 BLVRB BPGM BST1 BTD BTK C16orf86 C1QA C1QB C1QC C1QTNF3 C1R C1RL C1S C1orf56 C2 C3 C4A C4B C4BPA C4BPB C5 C6 C7 C8A C8B C8G C9 CA1 CA2 CACNA2D1 CADM1 CALML5 CALR CAMP CAP1 CAPN1 CASP14 CAT CAVIN2 CCDC126 CCL14 CCL18 CCN2 CD109 CD14 CD163 CD248 CD300LG CD44 CD59 CD5L CD9 CD93 CDH1 CDH13 CDH2 CDH5 CDH6 CDHR2 CDHR5 CES1 CETP CFB CFD CFH CFHR1 CFHR2 CFHR3 CFHR4 CFHR5 CFI CFL1 CFP CHGA CHI3L1 CHIT1 CHL1 CHSY1 CKM CLEC3B CLIC1 CLSTN1 CLU CNDP1 CNN2 CNTN1 CNTN3 CNTN4 COL18A1 COL1A1 COL1A2 COL6A1 COL6A3 COLEC10 COLEC11 COMP CORO1A COTL1 CP CPB2 CPN1 CPN2 CPQ CR2 CRISP3 CRP CRTAC1 CSF1 CSF1R CSRP1 CST3 CST6 CSTA CTBS CTLA4 CTSC CTSD CTSF CTSG CTSS CTSZ CYTH3 DAG1 DBH DCD DCST1 DDT DEFB1 DKK3 DLD DLL1 DMKN DPEP2 DPP4 DSC1 DSC2 DSC3 DSG1 DSG2 DSP ECM1 EFEMP1 EGFR EIF4G1 EIF5A ENG ENO1 ENPEP ENPP2 EPHA1 ERAP1 EXT1 EXTL2 F10 F11 F12 F13A1 F13B F2 F5 F7 F9 FABP5 FAH FAM20C FAM3C FAP FAT2 FBLN1 FBLN2 FBLN5 FBN1 FBP1 FCGBP FCGR3A FCGR3B FCMR FCN2 FCN3 FERMT3 FETUB FGA FGB FGFBP2 FGFR1 FGG FGL1 FGL2 FKBP1A FLG FLG2 FLNA FLT4 FN1 FREM2 FSTL1 FUCA1 FUCA2 GALNT2 GANAB GAPDH GC GDI1 GDI2 GGH GHR GKN1 GLIPR2 GNPTG GOLM1 GOT1 GP1BA GP1BB GP5 GP6 GPC6 GPI GPLD1 GPNMB GPX3 GRN GSN GSR GSS GSTO1 GSTP1 H1-5 H4C1 H6PD HABP2 HAVCR2 HBA1 HBB HBD HCN3 HEG1 HEXB HFE HGFAC HLA-A HLA-C HP HPR HPSE HPX HRG HRNR HSP90B1 HSPA5 HSPA8 HSPB1 HSPG2 HYAL1 HYOU1 ICAM1 ICAM2 ICAM3 ICOSLG IDH1 IGF1 IGF2 IGF2R IGFALS IGFBP1 IGFBP2 IGFBP3 IGFBP4 IGFBP5 IGFBP6 IGFBP7 IGLL1 IL1RAP IL6R IL6ST ILK INHBC INHBE ISLR ITGA2B ITGAM ITGB1 ITGB3 ITIH1 ITIH2 ITIH3 ITIH4 ITM2B JCHAIN JUP KCTD12 KIF27 KIT KLKB1 KNG1 KPLCE KPRP KRT1 KRT10 KRT14 KRT16 KRT17 KRT2 KRT20 KRT5 KRT6A KRT6B KRT73 KRT77 KRT78 KRT80 KRT9 KRTDAP L1CAM LAMB1 LAMP1 LAMP2 LASP1 LBP LCAT LCN2 LCP1 LDHA LDHB LDLR LECT2 LEP LGALS1 LGALS3BP LGALSL LILRA3 LILRB5 LIMS1 LMAN2 LPA LRG1 LRP1 LTA4H LTBP1 LTF LUM LYVE1 LYZ MAN1A1 MAN1C1 MAN2A1 MAPRE1 MAPRE2 MARCO MASP1 MASP2 MB MBL2 MCAM MDH1 MEGF10 MEGF8 MET MFAP4 MFAP5 MGP MIF MINPP1 MMP2 MMP8 MMP9 MMRN1 MMRN2 MPO MRC1 MRC2 MSLN MSN MST1 MTPN MYH9 MYL6 MYO18B MYO7A NAGLU NCAM1 NECTIN1 NEGR1 NEO1 NHERF1 NID1 NIF3L1 NKIRAS2 NME1 NOTCH1 NOTCH2 NOTCH3 NPC2 NRCAM NRP1 NSUN6 OAF OGN OIT3 OLFM1 OLFM2 OMD ORM1 ORM2 OSCAR OSMR P4HB PANX2 PARK7 PARVB PCDH12 PCOLCE PCSK9 PCYOX1 PDGFRB PDIA3 PDLIM1 PDLIM7 PEAR1 PEBP1 PEBP4 PEPD PF4 PF4V1 PFN1 PGAM1 PGD PGK1 PGLYRP1 PGLYRP2 PI16 PIGR PIK3IP1 PIP PKM PLA2G7 PLEK PLG PLTP PLXDC2 PLXNB1 PLXND1 PMEL PMFBP1 PNP PON1 PON3 POSTN PPBP PPIA PPIB PRAP1 PRCP PRDX1 PRDX2 PRDX6 PRELP PRG2 PRG4 PRKCSH PRNP PROC PROCR PROS1 PROZ PRSS1 PRSS12 PSAP PSMA1 PSMB1 PSMB2 PSMB3 PTGDS PTPRF PTPRG PTPRJ PTPRM PTPRS PVR PYGO2 PZP QSOX1 RAB10 RAP1B RAPGEF2 RARRES2 RBM27 RBP4 RECK RELN RHOA RNASE1 RNASE4 RNF2 RNF216 RNH1 ROBO4 RSU1 S100A11 S100A12 S100A4 S100A6 S100A8 S100A9 S100P SAA1 SAA2 SAA4 SBSN SCGB1A1 SCGB3A1 SCN3A SECTM1 SELENBP1 SELENOP SELL SELP SENP6 SERPINA1 SERPINA10 SERPINA11 SERPINA3 SERPINA4 SERPINA5 SERPINA6 SERPINA7 SERPINB1 SERPINB12 SERPINC1 SERPIND1 SERPINE1 SERPINF1 SERPINF2 SERPING1 SFTPB SFTPD SH3BGRL SH3BGRL3 SHBG SHC4 SIGLEC14 SLC22A13 SLC2A1 SLC38A10 SLC3A2 SLC4A1 SLITRK4 SLPI SLURP1 SLURP2 SMPDL3A SNCA SNED1 SOD1 SOD3 SPARC SPARCL1 SPINK5 SPON1 SPON2 SPP1 SPP2 SPTB SRGN SSC5D ST3GAL6 STAB1 STOM SVEP1 TAB3 TAGLN2 TALDO1 TCN1 TF TFPI TFRC TGFB1 TGFBI TGFBR3 TGOLN2 THBS1 THBS4 TIE1 TIMP1 TIMP2 TK2 TKT TLN1 TLN2 TMSB4X TNC TNFRSF1B TNXB TP53BP1 TPI1 TPM3 TPM4 TREML1 TRHDE TSKU TTR TUBA1B TUBA4A TUBB TUBB1 TUBB4A TXN UMOD VASN VASP VAV3 VCAM1 VCL VCP VNN1 VSIG4 VTN VWF WARS1 WDR1 YKT6 YWHAE YWHAG YWHAZ ZBTB48 ZNF101 ZNF407 ZNF609 ZNF695 ZXDC ZYX
Column: rmdopen-12-3-s004.xlsx-Quant_Intervention-Unnamed_2

Paper: PMC13630038
